Gene lists read by software from the paper's tables and supplementary files (Rummagene). Names were converted to human gene symbols, whatever the organism studied; row order is not kept.

Genes (7): CCL5, TLR4, TNIP1, TLR2, IL6, TLR3, CXCL8
Column: Table_1.XLSX-Munka1-Unnamed_1
Caption: isolated using TRI-Reagent (Molecular Research Center; Cincinnati, United States). cDNA synthesis was performed using **1**  Click here for additional data file

Paper: PMC6165910
